Paper: PMC10644365
Gene lists read by software from the paper's tables and supplementary files (Rummagene). Names were converted to human gene symbols, whatever the organism studied; row order is not kept.

Column: ol-26-06-14117.nxml--Regulator
Caption: occurrence and development of EC by affecting the transcriptional activity and expression of ERα (**Table III**)  Upstream mediators, co-regulators and downstream mediators of ERαp72 and AIB1p72 and erbB-2Pak4PRMT5CLDN6NCOA6TNF-αARID1APKCαp38BRD4PELP1ETV4MEKK1AKT and SGK signaling pathwayKLF9PtenMEKHAND2NPM1SHPGLUT4IL-17AHuRAPCCXCL8RASSF1AERβ5STAT3 and BCL-xLSFR1Cdc25c-mycCrkLDAX-1FOXA1RCAS1Insulin/insulin receptor signaling pathwayEGFR/ERK signaling pathway14-3-3σPIWIL1BCL2NPMCyclin D1BAXp21GJICMMP-1, −7, −9ETS-1FAKE2CEFEMP1RIZ1UrocortinAKTp53Cx43Cx26miR-29bBAG3Mcl-1Angiogenic factorMDM2OLFM4hTERTmiR-200cp58αPI3K/AKT/mTOR signaling pathwayPI3K/AKT/mTOR signaling pathway
Genes (34): MDM2, SLC2A4, MAP3K1, BCL2, HAND2, KLF9, NR0B2, ETS1, CLDN6, OLFM4, SFR1, NR0B1, NPM1, NCOA6, BAX, BAG3, APC, TCEAL1, ARID1A, PELP1, AKT1, IL17A, PIWIL1, ETV4, PRDM2, MAP2K7, BRD4, FOXA1, PTK2, MCL1, CXCL8, RASSF1, EFEMP1, PRMT5
